Paper: PMC9521824
Source: Rummagene, which extracts columns of genes from supplementary tables. Genes are given as human symbols even where the study used another organism, and not in the table's order.

Column: j_jib-2021-0041_suppl_002.xlsx-Table_S5-Supplementary_Table_S5_Identified_significant_TFs_targeting_DEGs_and_their_interaction_with_other_proteins
Caption: Supplementary Material Details  Click here for additional data file
Genes (7): BATF CCND1 CHD1 IRF8 PRDM1 SPI1 STAT6
